Paper: PMC9092671
Source: Rummagene, which extracts columns of genes from supplementary tables. Genes are given as human symbols even where the study used another organism, and not in the table's order.

Column: 12864_2022_Article_8576.nxml--eGenes
Caption: in eGenes of Adipose_Visceral_Omentum. Adipose is a widely studied tissue in child obesity [19, **2**]  Targeted genes for tissues Adipose Subcutaneous and Adipose Visceral OmentumZNF566KCTD15FTOCEP120PIGNETV7WDR55FAM114A1CD59CLVS1
Genes (10): CD59, CEP120, CLVS1, ETV7, FAM114A1, FTO, KCTD15, PIGN, WDR55, ZNF566

Column: 12864_2022_8576_MOESM4_ESM.csv--gene_name
Caption: are shown in Table 2. The detailed eQTL results are reported in Additional file **4**  Additional file 4. GTEx eQTL mapping results for GWAS genes
Genes (15): ARSJ, CD59, CEP120, CLVS1, ETV7, FAM114A1, FTO, GMEB1, KCTD15, NFIX, PIGN, RC3H1, WDR55, ZBTB40, ZNF566
